Gene lists read by software from the paper's tables and supplementary files (Rummagene). Names were converted to human gene symbols, whatever the organism studied; row order is not kept.

Genes (5): CCL17, IL13, IL17A, IL3, IL6
Column: 12906_2019_Article_2498.nxml--Cytokines
Caption: treatment group (signal value 8489.14 vs. 4079.35). Besides, IFN-γ, IL-1α, and IL-3 increased (Table **2**)  Changes of cytokines in mice plasma after modified SJZ treatment (more than two folds)GM-CSFγ-IFNIL-1αIL-3IL-6IL-13IL-17TARC

Paper: PMC6477719
